Gene lists read by software from the paper's tables and supplementary files (Rummagene). Names were converted to human gene symbols, whatever the organism studied; row order is not kept.

Genes (6): ARID4A, BTLA, GYPE, IL1RAP, TOX2, WNK2
Column: ijms-26-07943.nxml-Table_A4-Gene

Paper: PMC12386499
